Paper: PMC11438597
Gene lists read by software from the paper's tables and supplementary files (Rummagene). Names were converted to human gene symbols, whatever the organism studied; row order is not kept.

Column: WJH-16-1211.nxml-Table_2-Protein
Genes (21): APOC1, APOC3, BSG, C7, CPE, CXCL10, EFEMP1, EFEMP2, FBLN1, FGA, FGB, FGG, HBA1, HP, HPX, LGALS3BP, PTPRG, SERPINC1, TGFB1, VAPA, VWF
